Gene lists read by software from the paper's tables and supplementary files (Rummagene). Names were converted to human gene symbols, whatever the organism studied; row order is not kept.

Genes (6): CYP1A2, CYP2B6, CYP2C9, CYP2D6, CYP2E1, CYP3A4
Column: srep16126.nxml--CYP_isoform_Human
Caption: the major CYPs in human liver microsomes expressed as IC50 are as shown in **Table 2**  IC50 values of Red clover extract for various CYP isoforms of human liver microsomesCYP1A2CYP3A4CYP2B6CYP2D6CYP2E1CYP2C9

Paper: PMC4632083
